Paper: PMC13545767
Source: Rummagene, which extracts columns of genes from supplementary tables. Genes are given as human symbols even where the study used another organism, and not in the table's order.

Column: 40104_2026_1484_MOESM1_ESM.docx-1-Gene
Genes (32): ULK1, CYP7A1, PIGR, CCR7, CPT1B, FAS, ABCB4, CPT1A, CPT1C, DAPK2, TRIM15, VCAM1, MFN1, HMGCS1, PITPNC1, MTOR, CCL21, MT-CO2, MT-ND1, SLC10A1, DHCR24, FIS1, CYP27A1, SREBF2, ABCB11, ACLY, MFN2, GADD45G, SREBF1, OPA1, NR1H4, MSMO1

Column: 40104_2026_1484_MOESM3_ESM.xlsx-DEGs-DON_vs_CON-gene_name
Genes (305): TNFSF14, ZDHHC8, SDC2, PIGR, CAMK2D, ACTR3B, MMP19, RGSL1, NMI, PIRT, ZNF207, MRPL49, WWOX, CPT1A, MT-CYB, SLC4A7, LMBRD2, DIABLO, DHRSX, MOB3B, AGXT, RND3, HSD17B10, ZNF789, PRNP, ZNRF2, GBP2, FAM50A, ATP2A2, MT-ND6, KCNJ12, TCF4, ABCB4, SPSB3, ZNF618, RFLNB, CTBP2, TRAPPC2L, L1TD1, ZNF462, MRI1, EXT1, LDLRAD3, HDDC2, NYNRIN, TMPRSS2, PAF1, MT-ATP6, ITIH1, RNF43, UPF2, SNRPA, CCL21, MT-ND3, FYB1, RAE1, ZBTB9, POLR1E, PID1, PYGL, FAS, PLSCR5, GAN, CERS2, B2M, SDSL, RIC8B, RIMS1, GLS2, NAIF1, HEXD, SON, ACAN, DMAP1, OTUB2, RGS9, RBP4, EXOC3L2, ARRDC3, SLC25A30, ACLY, FOXA2, CEP131, FOXP2, CATSPERQ, XAB2, RXFP1, NLRC3, HMGN5, LETM2, ZNF827, MTF2, AHSG, SLC3A1, PITPNC1, HMGCR, GADD45G, NEURL1, TNFRSF19, PSMC5, WDR54, TMEM70, FST, EID3, PCSK1, GTF2F1, GC, FBXW5, PNMA8A, RRAGD, VCAM1, TMEM123, OLFML2A, FMO4, HERC5, NEGR1, IL1RAP, NAT9, HJV, STARD4, MT-ND5, SERPINC1, TEX22, KCTD12, SMPDL3B, GORAB, FBXW7, DUT, EIF5B, GRPR, ULK1, RSRP1, BGLAP, TSPAN6, IL13RA1, GOLT1A, ITPRIPL2, PIWIL4, NOVA1, PPIC, SIAH2, MOB3C, DHCR24, AFAP1L1, ZFC3H1, DPP7, CPSF6, SLC25A15, PPP1R3C, PABPC4, ZFAND2A, ALG11, MNMIP1, CCDC38, HEXIM2, SLC19A2, FAM120C, MT-CO1, WDR97, ARF4, PRDX4, TCAIM, IKBKG, STX1B, NADK2, VOPP1, ZFAT, MYH2, HMGCS1, CWF19L2, PABPN1, AAK1, RHOV, KCNT1, CFAP61, TRIM13, FCRL6, IFT57, TMEM41A, MT-ND4L, FUBP1, SLC25A33, EGFL7, SERGEF, UBXN11, TMEM150A, MT-ND4, GPC3, POM121C, PRRC2C, EGFLAM, GPIHBP1, ZNF34, NRIP1, MPV17L, ATP6V1A, HEMGN, DAPK2, OCIAD2, ST8SIA3, TTC14, DYNC2I2, MT-CO2, KCNB2, GINM1, ORM1, RGS17, PRAM1, EPB41L3, INSIG2, CLDN10, GALP, RCOR2, MT-CO3, CAPZA2, PPP2R5E, POLR1F, SLC35G1, PHF14, SLC46A3, SLC39A10, MAT2A, RPL3L, DYSF, SREK1IP1, CDK5RAP2, RBMX2, SPTBN2, OMP, ADGRB1, SQLE, PER2, ARMC10, WDR81, NCOR1, P3H1, CISH, AKR1B1, ZBTB34, TCEA3, DPY19L3, NR6A1, PCDH17, HSD17B1, TSHZ2, GRHPR, PTGR1, MSMO1, TRIM15, LBX2, PRR22, ACTN3, SOX4, RTF1, SOX6, RSPRY1, RBP7, AGER, TMED7, CAV2, DSCC1, SELENOI, NFIC, MIEN1, SSR1, PYROXD1, MAF, TFEC, TCEA2, IP6K3, TMEM88, VKORC1, BRCA2, PPP1R16A, HIPK2, SGMS1, IMMP2L, KCNIP3, MAP3K19, SRPX, HIVEP2, LUC7L3, CPSF1, SKIDA1, PAGR1, SOCS2, TCAP, TXNIP, MX2, PCYOX1L, PTDSS2, PURA, SPACA9, WDR91, CPT1C, CD200, SH3BGRL, MT-ND1, MMD, KDSR, SELENOS, MT-ND2, AP4S1, ADCK5, CTSV

Column: 40104_2026_1484_MOESM3_ESM.xlsx-DEGs-DDE_vs_DON-gene_name
Genes (20): DCST1, BTK, TECTB, FMO4, DHRSX, BST1, TRIM15, GPR156, NAV2, MT-ND1, ETV5, MT-CO3, PITPNC1, WWOX, GADD45G, NCOR1, MOB3C, MT-ND3, ATP2B2, AMER2

Column: 40104_2026_1484_MOESM3_ESM.xlsx-DEGs-DDE_vs_CON-gene_name
Genes (40): SGMS1, IL1RAP, FST, CBR1, ETNPPL, ABCC1, SPTBN2, MPDZ, HBM, ASS1, TACC3, GLS2, ZFAND2A, ARRDC3, ADGRB1, VPS41, ANGPTL8, SPX, RGL1, MDM2, NEURL1, LARGE2, HIVEP2, CENPF, JUNB, SMLR1, SULT2A1, NADK2, DPP4, RNF43, ETV5, TYSND1, RNF125, SLC22A7, KAZN, AACS, SOCS2, HIVEP1, HBB, AFMID
